Paper: PMC4652621
Source: Rummagene, which extracts columns of genes from supplementary tables. Genes are given as human symbols even where the study used another organism, and not in the table's order.

Column: supp_msv175_supplementary_tables.xlsx-TableS1-supplementary_table_S1_results_of_branch-site_tests_of_positive_selection_in_mole-rats
Caption: Supplementary Data
Genes (511): AANAT ABAT ABCA12 ABTB2 ACOT11 ACTMAP ACVR1 ADAD1 ADAM21 ADAM28 ADAMTS5 ADAMTS7 ADAMTSL1 ADARB2 ADAT3 ADGRA2 ADGRE5 ADGRF1 AFG2B AGBL2 AHSG ALCAM ALPK2 AMHR2 ANAPC2 ANGPTL3 ANKS1A APLP2 APOA4 APOB AQP7 ARHGEF17 ARHGEF33 ARMC2 ARSI ASB17 ASB5 ASIC2 ASPSCR1 ATE1 ATF7IP2 ATP10A ATXN7L2 AVPR1A B3GNT3 BACH2 BCL2L10 BOD1L1 BORCS6 BPI BPIFA1 BPIFB1 BPIFB6 BRCA1 C10orf67 C2CD3 C4orf50 C6orf141 CABIN1 CACNA2D1 CALM3 CAPRIN2 CASS4 CBLN3 CCDC157 CCDC60 CCDC78 CCKBR CCRL2 CD163 CD248 CD274 CD300LG CD38 CD82 CDC25A CDC5L CDC73 CDHR2 CDON CDT1 CEACAM16 CENPC CEP112 CEP152 CEP44 CFAP157 CFD CHAC2 CHADL CHD3 CHD5 CLK3 CLSTN2 CLSTN3 CNTLN CNTROB COG3 COL3A1 COL4A1 COL4A2 COL6A3 COMMD1 COQ10B COX4I2 CPOX CPQ CPT1C CRACDL CRB1 CRB2 CREB3L1 CROCC CSMD1 CST6 CTSG CTSV CYB561A3 CYP1A1 DDR2 DDX4 DECR1 DEPDC1B DESI1 DGUOK DHX36 DLK2 DMAC2L DNMT3B DOK7 DOT1L DPT DPYD DRAXIN DUOX2 EBNA1BP2 EDAR EGFLAM EID2 EIF3J ELMOD3 ELP2 EMID1 EML3 ENDOU ENPEP EPN3 EPX ERMP1 EVI2B EXOC3L1 EXOSC7 F10 F11 FAABTP FAAP24 FAM120B FAM187B FAM227A FANCC FAP FAT2 FBLN7 FBXL18 FGF23 FHL1 FILIP1 FMNL2 FOLR1 FOXC2 FOXRED2 FRAS1 FSIP1 FSTL5 FTCD FZD2 FZD6 GARIN3 GAS2L3 GFPT2 GGT5 GHRHR GHSR GLI2 GLI3 GNL3 GOLGA4 GPR15 GPR153 GPR37 GPRASP1 GPRASP2 GRIN2C GSN GSS H2AC1 HCRTR2 HELLS HGF HHIPL1 HORMAD2 HPS1 HPX HS3ST1 HSD17B4 HSF2 HSPB1 ICE1 IER5L IFNAR1 IGSF3 IHO1 IKBKB IKZF3 IL17RB IL22RA1 IL31RA IMP4 INHA INPP5D IP6K3 IQGAP2 IRF3 ISLR2 ISX ITGA1 ITGA3 ITPRID2 IZUMO1R JAG1 KATNIP KCNK12 KCNS3 KCTD14 KIF11 KIF20B KIF26B KIFC1 KLC3 KLF1 KLHDC2 KNL1 KRT14 KRT25 LAMA3 LAMA5 LAMB3 LARS2 LATS2 LCN15 LCT LIN54 LIPK LRP1B LRPAP1 LRRC40 LRRC4B LRRK2 LRRN4 LRSAM1 LTB4R LTBP2 LYPD5 LYST MAN2A1 MAP3K13 MAP3K21 MCEE MDGA1 MDH1 MDH1B MED12L MFGE8 MGAM2 MINDY2 MINK1 MIPEP MORC1 MPZL2 MRGPRG MRPL57 MST1 MSX2 MTUS1 MUC5B MXRA8 MYBPC3 MYBPHL MYCN MYO16 MYO3A MYO9B N4BP2 NAALADL1 NAGLU NAT14 NAV2 NCOR2 NDN NDUFA12 NDUFAF2 NECTIN1 NFATC4 NFKBIZ NFXL1 NIBAN3 NOA1 NOC4L NOL6 NOSTRIN NPBWR2 NPY2R NTF3 NTN5 NUAK2 NUCB2 OBSL1 ODAM OR11H4 OR13G1 OR5J2 OSCP1 OSMR PADI2 PAIP1 PAK4 PALS1 PAPSS1 PAQR6 PARM1 PCNX1 PDGFRB PDZD9 PGLYRP4 PGM1 PHACTR4 PHC2 PHLDA1 PIEZO2 PIK3C2G PINX1 PIP PIPOX PKD1L1 PKHD1 PLA2G6 PLB1 PLTP PML PNP POLD1 POLQ POLR3G POU2AF2 PPP1R26 PPP1R9A PPP4R4 PRDM16 PTPN1 PTPN5 PYCARD PYM1 RAD54B RANBP2 RAPSN RB1CC1 RBM20 RBM44 RBSN RDH11 RECK REG4 RILPL1 RIPOR1 RMND5B RP1 RPH3A RRP12 RTN4RL2 RYR1 SACK1C SALL4 SAP25 SART3 SBNO2 SCAMP4 SCAP SCARF1 SCN4A SCNN1D SELENOP SERPINA5 SGTB SH3RF1 SIDT2 SLA2 SLC13A3 SLC14A2 SLC15A2 SLC16A5 SLC19A1 SLC1A5 SLC22A11 SLC25A38 SLC30A5 SLC34A3 SLC38A9 SLC44A5 SLC4A1 SLC4A10 SLC4A7 SLC9C1 SLX4IP SMAD6 SNTB1 SP2 SPRY2 SPZ1 SRRM2 SS18 SSNA1 STAB2 STING1 STK35 STKLD1 SUSD2 SYCP2 SYNC SYT3 SYT6 TACC2 TACR3 TAS2R41 TBC1D32 TBC1D9 TBC1D9B TBXA2R TDRD5 TDRD6 TESPA1 TET1 TEX15 TFAP2E TFRC THBS4 THSD7A TINAGL1 TIRAP TJP3 TM4SF4 TM6SF2 TMBIM1 TMEM131 TMEM132C TMEM161A TNC TNFSF11 TNFSF9 TOR1B TOR4A TREML1 TRHR TRIM21 TRIM36 TRIM60 TRIM65 TRIM69 TRIOBP TSEN54 TSR3 TSSK1B TTBK2 TTR TTYH3 TYRP1 TYSND1 UEVLD UPK3B USP13 USP20 USP26 USP36 USP4 VEZT VPS33B VRK2 VSIG10L VSIG2 WBP4 WDR46 WDR76 XIRP2 XYLB YARS2 ZC3H3 ZCWPW1 ZDBF2 ZFHX2 ZFP36 ZFR2 ZFYVE26 ZNF106 ZNF142 ZNF317 ZNF407 ZNF469 ZNF474 ZNF646 ZNF804A ZNF865 ZP4

Column: supp_msv175_supplementary_tables.xlsx-TableS1-Unnamed_1
Caption: Supplementary Data
Genes (509): AANAT ABAT ABCA12 ABTB2 ACOT11 ACTMAP ACVR1 ADAD1 ADAM21 ADAM28 ADAMTS5 ADAMTS7 ADAMTSL1 ADARB2 ADAT3 ADGRA2 ADGRF1 AFG2B AGBL2 AHSG ALCAM ALPK2 AMHR2 ANAPC2 ANGPTL3 ANKS1A APLP2 APOA4 APOB AQP7 ARHGEF17 ARHGEF33 ARMC2 ARSI ASB17 ASB5 ASIC2 ASPSCR1 ATE1 ATF7IP2 ATP10A ATXN7L2 AVPR1A B3GNT3 BACH2 BCL2L10 BOD1L1 BORCS6 BPI BPIFA1 BPIFB1 BPIFB6 BRCA1 C10orf67 C2CD3 C4orf50 C6orf141 CABIN1 CACNA2D1 CALM3 CAPRIN2 CASS4 CBLN3 CCDC157 CCDC60 CCDC78 CCKBR CCRL2 CD163 CD248 CD274 CD300LG CD38 CD82 CDC25A CDC5L CDC73 CDHR2 CDON CDT1 CEACAM16 CENPC CEP112 CEP152 CEP44 CFAP157 CFD CHAC2 CHADL CHD3 CHD5 CLK3 CLSTN2 CLSTN3 CNTLN CNTROB COG3 COL3A1 COL4A1 COL4A2 COL6A3 COMMD1 COQ10B COX4I2 CPOX CPQ CPT1C CRACDL CRB1 CRB2 CREB3L1 CROCC CSMD1 CST6 CTSG CTSV CYB561A3 CYP1A1 DDR2 DDX4 DECR1 DEPDC1B DESI1 DGUOK DHX36 DLK2 DMAC2L DNMT3B DOK7 DOT1L DPT DPYD DRAXIN DUOX2 EBNA1BP2 EDAR EGFLAM EID2 EIF3J ELMOD3 ELP2 EMID1 EML3 ENDOU ENPEP EPN3 EPX ERMP1 EVI2B EXOC3L1 EXOSC7 F10 F11 FAABTP FAAP24 FAM120B FAM187B FAM227A FANCC FAP FAT2 FBLN7 FBXL18 FGF23 FHL1 FILIP1 FMNL2 FOLR1 FOXC2 FOXRED2 FRAS1 FSIP1 FSTL5 FTCD FZD2 FZD6 GARIN3 GAS2L3 GFPT2 GGT5 GHRHR GHSR GLI2 GLI3 GNL3 GOLGA4 GPR15 GPR153 GPR37 GPRASP1 GPRASP2 GRIN2C GSN GSS H2AC1 HCRTR2 HELLS HGF HHIPL1 HORMAD2 HPS1 HPX HS3ST1 HSD17B4 HSF2 HSPB1 ICE1 IER5L IFNAR1 IGSF3 IHO1 IKBKB IKZF3 IL17RB IL22RA1 IL31RA IMP4 INHA INPP5D IP6K3 IQGAP2 IRF3 ISLR2 ISX ITGA1 ITGA3 ITPRID2 IZUMO1R JAG1 KATNIP KCNK12 KCNS3 KCTD14 KIF11 KIF20B KIF26B KIFC1 KLC3 KLF1 KLHDC2 KNL1 KRT14 KRT25 LAMA3 LAMA5 LAMB3 LARS2 LATS2 LCN15 LCT LIN54 LIPK LRP1B LRPAP1 LRRC40 LRRC4B LRRK2 LRRN4 LRSAM1 LTB4R LTBP2 LYPD5 LYST MAN2A1 MAP3K13 MAP3K21 MCEE MDGA1 MDH1 MDH1B MED12L MFGE8 MINDY2 MINK1 MIPEP MORC1 MPZL2 MRGPRG MRPL57 MST1 MSX2 MTUS1 MUC5B MXRA8 MYBPC3 MYBPHL MYCN MYO16 MYO3A MYO9B N4BP2 NAALADL1 NAGLU NAT14 NAV2 NCOR2 NDN NDUFA12 NDUFAF2 NECTIN1 NFATC4 NFKBIZ NFXL1 NIBAN3 NOA1 NOC4L NOL6 NOSTRIN NPBWR2 NPY2R NTF3 NTN5 NUAK2 NUCB2 OBSL1 ODAM OR11H4 OR13G1 OR5J2 OSCP1 OSMR PADI2 PAIP1 PAK4 PALS1 PAPSS1 PAQR6 PARM1 PCNX1 PDGFRB PDZD9 PGLYRP4 PGM1 PHACTR4 PHC2 PHLDA1 PIEZO2 PIK3C2G PINX1 PIP PIPOX PKD1L1 PKHD1 PLA2G6 PLB1 PLTP PML PNP POLD1 POLQ POLR3G POU2AF2 PPP1R26 PPP1R9A PPP4R4 PRDM16 PTPN1 PTPN5 PYCARD PYM1 RAD54B RANBP2 RAPSN RB1CC1 RBM20 RBM44 RBSN RDH11 RECK REG4 RILPL1 RIPOR1 RMND5B RP1 RPH3A RRP12 RTN4RL2 RYR1 SACK1C SALL4 SAP25 SART3 SBNO2 SCAMP4 SCAP SCARF1 SCN4A SCNN1D SELENOP SERPINA5 SGTB SH3RF1 SIDT2 SLA2 SLC13A3 SLC14A2 SLC15A2 SLC16A5 SLC19A1 SLC1A5 SLC22A11 SLC25A38 SLC30A5 SLC34A3 SLC38A9 SLC44A5 SLC4A1 SLC4A10 SLC4A7 SLC9C1 SLX4IP SMAD6 SNTB1 SP2 SPRY2 SPZ1 SRRM2 SS18 SSNA1 STAB2 STING1 STK35 STKLD1 SUSD2 SYCP2 SYNC SYT3 SYT6 TACC2 TACR3 TAS2R41 TBC1D32 TBC1D9 TBC1D9B TBXA2R TDRD5 TDRD6 TESPA1 TET1 TEX15 TFAP2E TFRC THBS4 THSD7A TINAGL1 TIRAP TJP3 TM4SF4 TM6SF2 TMBIM1 TMEM131 TMEM132C TMEM161A TNC TNFSF11 TNFSF9 TOR1B TOR4A TREML1 TRHR TRIM21 TRIM36 TRIM60 TRIM65 TRIM69 TRIOBP TSEN54 TSR3 TSSK1B TTBK2 TTR TTYH3 TYRP1 TYSND1 UEVLD UPK3B USP13 USP20 USP26 USP36 USP4 VEZT VPS33B VRK2 VSIG10L VSIG2 WBP4 WDR46 WDR76 XIRP2 XYLB YARS2 ZC3H3 ZCWPW1 ZDBF2 ZFHX2 ZFP36 ZFR2 ZFYVE26 ZNF106 ZNF142 ZNF317 ZNF407 ZNF469 ZNF474 ZNF646 ZNF804A ZNF865 ZP4

Column: supp_msv175_supplementary_tables.xlsx-TableS2-Unnamed_1
Caption: Supplementary Data
Genes (208): ABCB7 ACTR3 AGGF1 AGPS AHDC1 AKR1A1 ALAS2 ALG2 ALG5 ANKRA2 ANKRD17 ANXA5 APCS AQP5 AREL1 ARHGEF3 ASPDH ATG5 ATP1B1 ATP1B2 ATP6V0C ATRN BAP1 BAX BMP4 BOK BTF3 BZW1 C2orf68 CBARP CCDC172 CCDC28B CCDC78 CCDC97 CCKBR CDC73 CDKN3 CDS1 CENPQ CEP89 CERS6 CES2 CLDN18 CLTC CNOT2 CPE DARS1 DCHS2 DCTN4 DDAH1 DDX3X DES DNAJC2 DUSP12 EIF4G2 ENTPD5 ERI3 ESRRG FAM53C FBXO33 FGF14 FMNL2 FRMD3 GABPA GADD45B GEMIN8 GINS1 GJB6 GLS GMPPB GPATCH1 GPATCH11 GPC3 GPS2 GRPR GSTM3 GUF1 HMX3 HOXB6 HS3ST5 HSPA12B HSPA4L IDE IER5L IKZF5 INCA1 INO80D KCNK12 KIAA0319L KIF3C KIFAP3 LDAF1 LDAH LGI1 LHFPL3 LIN9 LIPT1 LPCAT4 LRRC41 METTL9 MICAL2 MIF4GD MLLT3 MRPL47 MRPL52 MRPL57 MRPS11 MVB12B N4BP2L1 NABP2 NADK2 NAT14 NCBP3 NDUFS5 NGDN NIT1 NLE1 NPL NR2F1 NTF3 OSGEP OTC PAIP1 PAPOLA PBRM1 PEX7 PHKG2 PIGC PLEKHF2 PMM2 POU2F2 PPIA PPM1L PRDX4 PRKAR2B PRSS23 PTDSS2 PWWP2A RAB1A RALGAPB RAPH1 RBP1 RDH11 RGS2 RGS5 RIPOR1 RNF20 RNF44 RPP25L RPP30 RPS4X RRP8 RTL9 RTN4RL2 SAMTOR SCAI SCFD1 SDF2 SEC16B SFXN5 SGTB SHARPIN SHLD2 SKA3 SLC12A6 SLC1A1 SLC22A4 SLC24A2 SLC35F3 SLC35H1 SLC38A6 SLC68A1 SMARCB1 SNX14 SRARP STARD9 STX8 SUCLG2 TBCEL TCF4 TEDC2 TEX9 THRA TMED5 TMEM169 TMEM177 TMEM196 TMEM216 TMEM219 TMEM232 TMEM87A TMOD2 TOR1B TRMT13 TSPYL1 TWF2 UNK USP2 USP38 VCPIP1 WASF1 WDCP WNT10B YIPF7 ZCCHC17 ZNF346 ZNF445 ZNRD2

Column: supp_msv175_supplementary_tables.xlsx-TableS9-supplementary_table_S9_results_of_Branch-site_REL_tests_for_diversifying_selection_in_candidate_social_genes
Caption: Supplementary Data
Genes (55): ANXA7 APRT AVP AVPR1A CELF6 CHRNB2 CLN8 CNTNAP2 CNTNAP4 CTNS DBH DDO DLG4 DNAJC9 DRD1 DRD2 DRD3 DRD4 DVL1 GNB1L GRID1 GRIN1 GRPR HPRT1 HRAS HTT IL1B KRAS MAPK8IP2 MC4R MKKS MSS51 NLGN2 NLGN3 NMUR2 NR2E1 NRXN1 NRXN2 NRXN3 OXTR PNMT PPP3CB PPT1 PTEN QRFP RELN SHANK1 SHANK3 SLC6A4 SLITRK5 SRPX2 TAAR5 TBX1 TH VPS13A
